Paper: PMC11295574 (part 6 of 13)
Gene lists read by software from the paper's tables and supplementary files (Rummagene). Names were converted to human gene symbols, whatever the organism studied; row order is not kept.

Column: mmc3.xlsx-Table_S3-Unnamed_28
Genes (1288): AACS, ABCA7, ABCB11, ABCC12, ABRACL, ACAP3, ACOT7, ACSM1, ACTN1, ACTR3C, ACVR2A, ADAM11, ADAM19, ADAMTS12, ADAMTS8, ADAMTSL2, ADAP1, ADCK5, ADCY9, ADD2, ADGRA1, ADGRB2, ADGRD1, ADGRF4, ADGRL1, ADIG, ADORA1, ADPRHL1, ADRA1D, ADTRP, AGAP2, AGBL4, AGRN, AHRR, AJM1, AKR1C4, ALDH1A2, ALLC, ALOX15, ALPL, AMMECR1, ANKDD1B, ANKRD1, ANKRD18A, ANKRD24, ANKRD33B, ANKRD34C, ANO3, ANXA13, AOC3, AP1S3, APLF, APOB, APOBEC1, APOC1, APOL2, AQP3, AQP9, ARC, ARG1, ARHGAP10, ARHGAP20, ARHGAP29, ARHGAP39, ARHGAP44, ARHGEF25, ARHGEF3, ARPP19, ARPP21, ARRB1, ARSJ, ASAP2, ASB18, ASB5, ASCL1, ASCL4, ASIC5, ASPDH, ATF7IP2, ATOH7, ATP12A, ATP2B2, ATP8B1, AUNIP, AVP, AVPR1B, AZIN2, B3GALT2, B3GAT1, B3GNT2, B3GNT3, BAALC, BAIAP2, BANK1, BARX2, BCL11A, BCL2L10, BCO1, BEGAIN, BFSP1, BHMT, BICDL1, BICDL2, BMAL1, BMAL2, BMPER, BOC, BRINP1, BRINP3, BRSK2, BSN, BTBD16, BTC, C11orf21, C11orf24, C11orf97, C12orf42, C17orf107, C19orf67, C1R, C1RL, C1orf185, C1orf53, C2CD4D, C3orf80, C4orf50, C4orf54, C5AR2, C5orf34, C9, CA11, CA7, CABP1, CACNA1A, CACNA1C, CACNA1F, CACNA1I, CACNA1S, CACNB4, CACNG3, CACNG5, CACNG8, CADPS2, CALHM1, CALHM2, CAMK1, CAMK2A, CAMK2B, CAMK2D, CAMKK1, CAMKK2, CAP2, CAPN11, CAPN12, CAPN14, CAPN5, CAPS2, CAPSL, CARNMT1, CASP1, CASR, CATSPERB, CATSPERH, CATSPERZ, CCDC175, CCDC24, CCDC61, CCDC62, CCDC68, CCDC69, CCDC85A, CCDC85C, CCDC87, CCKAR, CCKBR, CCL26, CCL27, CCN3, CCNP, CCNYL1, CCSAP, CCSER1, CD101, CD164L2, CD244, CD247, CDH10, CDH7, CDH8, CDK5R2, CDKL5, CELF2, CELF4, CELF5, CERS4, CES3, CES4A, CFAP221, CFAP46, CFAP65, CFAP73, CFAP91, CFAP99, CFHR5, CFP, CHAF1B, CHD5, CHGA, CHI3L1, CHMP4C, CHN1, CHN2, CHRM1, CHRM2, CHRNA1, CHRNA10, CHST13, CHST2, CHST8, CHSY3, CIMAP2, CIMIP1, CIMIP5, CKMT1A, CLDN4, CLEC12B, CLEC18B, CLEC19A, CLEC2A, CLRN3, CLSPN, CLSTN2, CLSTN3, CLUL1, CMTM4, CNBD1, CNGB3, CNIH3, CNKSR2, CNNM1, CNTN3, CNTNAP1, COG1, COL11A1, COL12A1, COL13A1, COL14A1, COL22A1, COL23A1, COL24A1, COL6A5, COLEC10, COPRS, CORO1A, COX6A2, CPA4, CPNE4, CPNE5, CPNE6, CPNE7, CPNE9, CRACDL, CREB3L1, CREG1, CREG2, CRIM1, CRISPLD2, CRTAM, CRX, CRYBB2, CRYBB3, CRYM, CSRNP1, CSRP3, CTRB1, CTSV, CUL9, CX3CL1, CXXC4, CXXC5, CYP24A1, CYP26B1, CYP26C1, CYP2B6, CYP2E1, CYP4A11, CYP4A22, CYP4F2, CYP4Z1, DAGLA, DAGLB, DAND5, DAW1, DBH, DBP, DCAF6, DEPP1, DES, DGAT2, DGKE, DGKZ, DHH, DIAPH2, DIRAS2, DLG4, DLG5, DLGAP2, DLGAP3, DLGAP4, DMTN, DNAAF1, DNAH6, DNAH8, DNAJB5, DNAJC1, DNAJC5G, DNM1, DNTT, DOK3, DPEP3, DPP10, DPY19L1, DPYS, DRC11, DRD1, DRD2, DRD5, DSC1, DSC2, DUSP3, DUSP5, DUSP6, DUSP7, DUSP9, EBI3, EFCAB6, EFHD2, EFNA5, EFNB2, EGF, EGR1, EGR3, EGR4, EHD3, ELANE, ELAPOR1, ELAVL4, ELL2, EML6, EMX1, ENPP1, ENTREP2, EPHA3, EPHA4, EPHA5, EPHB6, EPHX3, ERC2, ERFE, ERICH3, ERN2, ESPNL, ETS2, ETV1, ETV5, EXOC3L4, EXTL1, EXTL3, F2RL3, FAM135B, FAM153A, FAM162B, FAM163B, FAM209B, FAM234B, FAM43B, FARS2, FAS, FAT3, FATE1, FBXL16, FBXO32, FBXW7, FCN3, FETUB, FEZF2, FGD6, FGF10, FHAD1, FHL2, FILIP1, FITM1, FMN1, FNDC5, FOLR3, FOXJ2, FOXO6, FOXP1, FOXP2, FRMPD4, FSD1, FSTL4, FTCD, FXYD3, FXYD5, FXYD7, FZD6, GABARAPL1, GABRA5, GABRB3, GABRG2, GABRG3, GAL3ST2, GALNT17, GALNT9, GALR1, GALR3, GARIN1A, GARIN5A, GBA1, GC, GCNT1, GCNT4, GDA, GDF7, GFI1B, GFPT2, GFRA2, GGN, GGT6, GHR, GIP, GJA3, GJD4, GLB1L3, GLIPR1, GLIS1, GLRB, GLS, GLS2, GLT1D1, GNA15, GNB1L, GNB5, GNG10, GOLT1A, GPBAR1, GPC6, GPR158, GPR20, GPR26, GPR3, GPR45, GPR55, GPR6, GPR61, GPR63, GPR68, GPR88, GRB7, GREM2, GRIK3, GRIN1, GRIN2A, GRIN3B, GRM2, GRM7, GRM8, GSTO2, GUCY1B1, GULP1, H2BW2, HABP2, HAO2, HAS2, HAUS7, HCN1, HDAC4, HDAC7, HDGFL1, HECA, HECW1, HHAT, HHLA1, HIVEP1, HIVEP2, HLF, HOATZ, HOMER1, HPCA, HR, HRCT1, HRH1, HRH2, HRK, HS3ST2, HS3ST3B1, HS3ST4, HTR2A, HTR3B, HTR4, ICA1, ICAM4, ICAM5, IFITM10, IFTAP, IGFL4, IGSF21, IGSF22, IGSF9B, IL12RB2, IL17RA, IL17REL, IL1RAP, IL1RAPL2, IL22RA1, IL2RA, IL34, IL36R, IL9R, ILDR2, INF2, INHBC, INKA2, INMT, INPP5A, IPCEF1, IQCF1, IQCF3, IQSEC1, IQSEC2, IRAG2, IRGM, ITGA11, ITIH1, ITPK1, ITPKA, ITPR1, ITPRID1, IZUMO1, JAKMIP1, JCAD, JPH1, JPH3, KALRN, KASH5, KBTBD12, KBTBD8, KCNA1, KCNA2, KCNA4, KCNAB2, KCNB1, KCNF1, KCNG1, KCNG2, KCNH1, KCNH3, KCNH5, KCNH7, KCNIP3, KCNIP4, KCNJ1, KCNJ4, KCNJ6, KCNJ8, KCNJ9, KCNK1, KCNK12, KCNK4, KCNK6, KCNK9, KCNMA1, KCNMB4, KCNN1, KCNQ2, KCNQ3, KCNQ5, KCNS2, KCNT2, KCNV1, KCTD17, KDF1, KHDRBS3, KIAA0319, KIAA0513, KIAA1549L, KIAA1671, KIF12, KIF21B, KIF3C, KIF9, KIFC2, KIRREL3, KLC3, KLF10, KLF9, KLHDC3, KLHL2, KLHL30, KLK5, KLK7, KREMEN2, KRT222, KRT33B, KRT5, KRTDAP, LANCL2, LARGE1, LASP1NB, LCN15, LCN8, LDB2, LGI4, LGR5, LGR6, LHX2, LILRA5, LIMD2, LIN28B, LIN7A, LINGO1, LINGO3, LIPA, LIPH, LMAN1L, LMO1, LMO7, LNX1, LNX2, LOC730098, LPCAT3, LPO, LRFN2, LRG1, LRGUK, LRP1B, LRRC52, LRRC56, LRRC9, LRRIQ3, LRRK1, LRRK2, LRRTM3, LRTM2, LURAP1, LYRM4, M1AP, MAEL, MAL2, MAOB, MAP3K9, MAP7D2, MAPK11, MAST3, MATK, MCHR2, MCRIP1, MDFIC, MDGA2, MEDAG, MEIS3, MEOX2, MESP2, MET, METTL21C, METTL27, MFAP3, MGAT5B, MICAL2, MID1, MINDY4B, MIP, MISP, MKX, MLIP, MMP17, MMP7, MOGAT2, MOGAT3, MOS, MOV10L1, MPP4, MPP7, MRPL41, MRTFB, MSC, MSH4, MUC15, MYBPC1, MYH8, MYL4, MYL7, MYO1A, MYO5C, MYO7A, MYOCD, MYOZ2, NAA11, NAB1, NAB2, NAGPA, NANOS3, NAPA, NAPEPLD, NAT14, NCALD, NCEH1, NCK2, NCR1, NDFIP2, NDRG4, NDST3, NDUFC2-KCTD14, NECTIN1, NECTIN4, NEGR1, NEK10, NEK11, NEK2, NEK6, NELL1, NELL2, NETO1, NEURL1, NEUROD2, NGEF, NHLH1, NIPAL2, NKAIN2, NKD2, NLRP10, NMRK2, NMT2, NNMT, NOS1AP, NOX4, NPAS2, NPAS4, NPC1L1, NPFFR2, NPIPB9, NPTX1, NPTX2, NPTXR, NPY1R, NPY2R, NR1D1, NR4A1, NR5A1, NRCAM, NREP, NRG1, NRGN, NRK, NRN1, NRSN1, NT5DC4, NTNG2, NUAK1, NUDT15, NUDT4, NUMBL, NWD2, NYAP2, NYX, OCA2, OCM2, ODAD2, OIT3, OLFM1, OLFM3, ONECUT1, ONECUT2, OPCML, OPN1LW, OPN3, OPRL1, OPRM1, OR14I1, OR2L13, OR6A2, OTOA, OTOGL, OTUD7A, OVOL2, OXT, PABPC1L2A, PAH, PAK1, PAK5, PAPSS2, PARVA, PAX7, PCDH1, PCDH11Y, PCDH7, PCDHAC2, PCED1B, PCLO, PCNX2, PCP4, PCP4L1, PCSK1, PDE10A, PDE1A, PDE1C, PDE2A, PDE4A, PDIA6, PDP1, PDXP, PDYN, PDZD4, PDZD7, PDZRN3, PDZRN4, PEPD, PER2, PEX19, PEX5L, PFKFB2, PGA4, PGBD5, PGM2L1, PHACTR1, PHACTR2, PHF24, PHLDB2, PHYHIP, PID1, PIGZ, PIP5K1C, PITPNM3, PIWIL1, PKD1, PKD2L1, PKDCC, PKNOX2, PLA2G12B, PLA2G4D, PLA2G4E, PLAGL1, PLBD2, PLCL2, PLEKHA6, PLXNA1, PLXND1, PNLDC1, PNPLA1, PNPLA7, POC1A, POLN, POU6F2, PPEF1, PPFIA3, PPIP5K1, PPL, PPM1L, PPM1M, PPP1R3A, PPP2R2C, PPP3CA, PRB2, PRDM7, PRDM8, PRICKLE1, PRICKLE3, PRKAG2, PRKAR1B, PRKCB, PRKCG, PRKD2, PRMT8, PROKR2, PRPS2, PRRT3, PRSS3, PRUNE2, PSCA, PSG11, PSG5, PSMA2, PSTPIP1, PTCHD1, PTF1A, PTGES3L-AARSD1, PTGFRN, PTGIS, PTK7, PTPN3, PTPN5, PTPRB, PTPRD, PTPRH, PTPRN, PTPRQ, PTPRR, PTPRT, PUS7, PWWP3B, PYY, R3HDM1, R3HDM2, RAB11FIP4, RAB15, RAB26, RAB27B, RAB3D, RAB40AL, RAB40C, RAB42, RAD18, RAD51AP2, RAD54L, RAET1L, RAI1, RALYL, RAP1GAP, RAP1GAP2, RAPGEF4, RAPGEF5, RAPSN, RARA, RARB, RARRES2, RASAL1, RASD2, RASGRF1, RASGRP1, RASL10A, RASSF6, RASSF7, RAX2, RBBP8, RBFOX3, RBM20, RBP5, RCSD1, RDH12, RECQL4, RELB, REP15, RFPL2, RFPL3, RFTN1, RFX6, RGPD5, RGS21, RGS4, RGS6, RHCG, RHEBL1, RHO, RHOBTB2, RHPN1, RIBC2, RILPL2, RIMS1, RMDN2, RND1, RNF183, RNF212, ROPN1L, RORB, RPRM, RPRML, RPS6KA3, RPS6KA4, RPS6KL1, RSPH1, RSPH10B2, RSPH3, RSPO2, RTN4R, RTN4RL1, RTN4RL2, RXFP1, RXRG, RYR2, SACK1C, SACK1H, SAPCD2, SARDH, SBK2, SBSN, SCT, SDR9C7, SEC14L5, SEC16B, SEC24D, SEMA3A, SEMA4A, SEMA7A, SEPTIN12, SEPTIN8, SERPINA11, SERPINB2, SERPINC1, SERPINF1, SERPINI1, SERTAD1, SEZ6, SFTPC, SGCG, SGPP2, SGSM1, SH2D3C, SH2D4B, SH2D5, SH3BGRL2, SH3BP1, SH3GL2, SHANK1, SHANK2, SIDT1, SIGLEC6, SIPA1L2, SIRPA, SIRT5, SKAP2, SKP2, SLC10A5, SLC16A7, SLC17A6, SLC17A7, SLC17A9, SLC22A1, SLC22A10, SLC22A14, SLC22A23, SLC22A24, SLC22A25, SLC22A6, SLC22A7, SLC22A8, SLC22A9, SLC25A22, SLC25A34, SLC26A8, SLC28A1, SLC2A6, SLC30A3, SLC35D4, SLC35F3, SLC36A1, SLC39A11, SLC45A4, SLC60A1, SLC6A17, SLC6A3, SLC6A7, SLC8A2, SLC8A3, SLC8B1, SLC9A1, SLIT3, SLITRK6, SMCO2, SMIM10L2B, SMIM17, SMIM24, SMIM43, SMIM47, SMPD3, SMURF1, SMYD2, SNAP25, SNCA, SNCB, SNCG, SNX10, SNX31, SNX8, SOHLH1, SORCS1, SORCS2, SORCS3, SOWAHB, SPAG6, SPATA2L, SPATS2, SPEF1, SPEG, SPHKAP, SPIC, SPMIP10, SPP2, SPRN, SPTB, SPTBN2, SPTBN4, SPTSSB, SRF, SSBP3, SSBP4, SSC5D, SSTR2, SSTR5, SSUH2, ST3GAL6, ST6GAL2, ST6GALNAC5, ST8SIA1, ST8SIA3, ST8SIA5, STAC3, STAMBPL1, STARD4, STAT6, STK31, STK40, STOML3, STRBP, STRC, STX1A, STX3, STXBP1, STXBP5L, STYK1, SULF2, SULT4A1, SUMO3, SUSD2, SV2B, SVOP, SYCP1, SYN1, SYNDIG1, SYNGR1, SYNGR4, SYNPO, SYNPO2, SYP, SYT1, SYT12, SYT3, SYT5, SYT7, SYTL2, TAF4B, TAFA1, TAGLN3, TAMALIN, TANGO2, TBC1D21, TBC1D26, TC2N, TCERG1L, TCL1A, TCN1, TDO2, TDRD5, TECTA, TENM3, TENM4, TERT, TESC, TESMIN, TEX29, TFAP2D, TFPT, TGFBR3L, TGM3, THBS1, THEMIS, THPO, THRB, THY1, TINAG, TIPE1, TK1, TLL1, TLN2, TMED3, TMEM121B, TMEM132D, TMEM161A, TMEM178A, TMEM212, TMEM266, TMEM268, TMEM38A, TMEM52B, TMEM63B, TMEM82, TMSB10, TNFRSF11A, TNFRSF4, TNN, TNNI2, TOLLIP, TOP1MT, TP53TG3C, TP53TG3D, TPPP, TPRG1L, TRABD2A, TRAIP, TRIB2, TRIM17, TRIM22, TRIM49D1, TRIM54, TRIM77, TRIM9, TRIML2, TRIP13, TRMT6, TRMT9B, TRPM2, TSHZ3, TSPYL1, TTC39B, TTC39C, TTC7B, TTC9B, TUB, TUBA3C, TUBA4A, TUBB8B, TWIST1, TXLNB, TYRO3, TYRP1, UBE2QL1, UCP3, ULBP1, ULBP2, ULBP3, UNC13A, UNC13B, UNC5A, UNC79, UNC80, UROC1, USP26, USP28, UST, UXS1, VAMP2, VASN, VCX, VCX3B, VIPR1, VPS13A, VPS37B, VPS41, VSIG1, VSNL1, VXN, WDR62, WFIKKN1, WHRN, WNT10A, WSB2, WSCD2, XKR7, XYLT1, YPEL1, ZBBX, ZBTB16, ZBTB21, ZBTB44, ZBTB7A, ZCCHC2, ZDHHC11, ZDHHC14, ZDHHC23, ZDHHC8, ZFP64, ZFY, ZFYVE28, ZMAT4, ZNF208, ZNF343, ZNF385B, ZNF467, ZNF541, ZNF623, ZNF675, ZNF729, ZNF780A, ZNF831, ZNF84, ZNG1F, ZP2, ZYX

Column: mmc3.xlsx-Table_S3-Unnamed_31
Genes (1221): A3GALT2, AACS, ABCA7, ABCB9, ABCC3, ABCC8, ABCG5, ABHD12B, ACKR2, ACOT7, ACP4, ACR, ACTN1, ACTR3C, ADAD2, ADAM11, ADAM23, ADAMTS16, ADAMTS2, ADAMTS3, ADAMTS8, ADCY9, ADCYAP1, ADGRA2, ADGRB2, ADGRL2, ADORA1, ADPRHL1, ADRB1, ADTRP, AGAP2, AGBL4, AHNAK2, AHSG, AJAP1, AK5, AKR1C3, ALDH8A1, ALG1, ALOX15, ALPK1, ALPL, AMDHD2, AMER3, AMY2A, AMY2B, ANKMY2, ANKRD24, ANKRD27, ANKRD30B, ANKRD33, ANKRD33B, ANKRD62, ANO3, ANXA11, ANXA5, AP1G2, AP1S3, APBA2, APLF, AQP8, ARC, ARHGAP10, ARHGAP26, ARHGEF25, ARHGEF28, ARHGEF3, ARID3C, ARK2N, ARL2, ARL5C, ARMC3, ARMC9, ARPP19, ARPP21, ARRDC2, ART3, ASB10, ASB18, ATF7IP2, ATG16L1, ATP2B1, ATP2B2, ATP2B4, ATP6V1H, ATP8B1, ATRNL1, AUNIP, AVIL, AVP, AXIN1, B3GALT2, B3GAT1, B3GLCT, B3GNT2, B4GALNT1, B4GALNT3, BAAT, BACE2, BAIAP2, BATF3, BCO1, BCR, BDNF, BEGAIN, BFSP1, BICDL1, BMAL2, BMPER, BRINP2, BRINP3, BSN, BSND, BTBD19, BTC, C10orf67, C11orf87, C13orf42, C16orf95, C1QL3, C1orf115, C3orf52, C3orf80, C4orf17, C4orf50, C4orf54, C5AR1, C5orf34, C6orf141, C8orf74, C9, CA10, CA11, CA4, CA7, CABCOCO1, CABP1, CACNA1B, CACNA1G, CACNA1H, CACNA1I, CACNA1S, CACNB1, CACNB3, CACNB4, CACNG3, CACNG8, CADPS2, CALHM1, CALML6, CAMK1, CAMK1D, CAMK1G, CAMK2A, CAMK2B, CAMKK1, CAMKK2, CAP2, CAPN13, CAPN15, CARNMT1, CASZ1, CATSPER1, CATSPER4, CATSPERB, CATSPERZ, CBLN2, CCDC110, CCDC158, CCDC159, CCDC166, CCDC170, CCDC24, CCDC3, CCDC30, CCDC85C, CCDC89, CCKBR, CCN4, CCNYL1, CCPG1, CCR9, CD200R1, CD276, CD3G, CD47, CD70, CDC40, CDC6, CDCP2, CDH12, CDH13, CDH6, CDK6, CDYL2, CEACAM4, CEBPE, CELF5, CELF6, CELSR1, CEMIP2, CENPL, CERS4, CES4A, CFAP119, CFAP221, CFAP251, CFAP299, CFAP43, CFAP44, CFAP45, CFAP46, CFAP52, CFAP57, CFAP61, CFAP65, CFAP70, CFAP73, CFAP74, CFAP99, CFHR5, CFP, CHD5, CHN1, CHN2, CHRM3, CHRND, CHST8, CHSY3, CIDEC, CIMIP5, CLDN4, CLEC2L, CLEC4F, CLK4, CLPSL1, CLPSL2, CLRN3, CLSTN2, CLXN, CMTM4, CNIH3, CNKSR2, CNNM1, CNOT12, CNTN4, CNTN6, CNTNAP1, COA6, COBL, COG1, COL10A1, COL17A1, COL19A1, COL23A1, COL24A1, COL27A1, COL5A1, COLEC10, COLEC11, CORO1A, CPLANE2, CPNE4, CPNE5, CPNE9, CRACDL, CREB3L1, CREG2, CRHR1, CRIM1, CROCC2, CROT, CRYBA4, CRYBB2, CRYBB3, CRYL1, CSGALNACT1, CSRNP1, CSRNP2, CT55, CTDSPL, CTNNA2, CTNNAL1, CTRB1, CTSS, CX3CL1, CYP2E1, CYP2F1, CYP4F2, CYP8B1, CYS1, DAGLA, DAW1, DAZ2, DCAF6, DCC, DCDC2, DCHS2, DCLK1, DDAH1, DDN, DENND2C, DENND3, DGKI, DGKZ, DHCR24, DIRAS2, DKK2, DLGAP2, DLGAP3, DMD, DMTN, DNAAF1, DNAAF11, DNAAF3, DNAH14, DNAH6, DNAH7, DNAJC5G, DNM1, DOC2A, DOK6, DPRX, DPT, DPY19L2, DPYS, DQX1, DRC2, DRC7, DRD1, DRD5, DRGX, DRP2, DSG1, DSPP, DUSP6, E2F1, E2F3, EBI3, EDN2, EFCAB6, EFCAB8, EFNA5, EGF, EGR1, EGR3, EGR4, EHD2, EHD3, EIF3CL, EIF4E3, ELOVL3, EME2, EML6, ENC1, ENPEP, EPB41L4B, EPGN, EPHB6, EPHX4, ERC2, ERCC1, ERCC6, ESPNL, ESR1, ESRRG, ETS2, EXOC1L, EXOSC9, EXPH5, EXTL1, FAM153A, FAM163A, FAM163B, FAM187B, FAM209B, FAM227A, FAM234A, FAM237A, FAM241A, FAM3D, FAM78A, FANCA, FANCM, FAP, FAR2, FARS2, FATE1, FAXC, FBXL16, FBXO32, FBXO34, FBXO40, FBXW12, FBXW7, FCRL6, FGF10, FGF23, FGF5, FGF6, FHL2, FLACC1, FMN1, FOCAD, FOLR3, FOSL2, FOXB1, FOXO6, FRK, FRMD6, FRMD8, FSD1, FSTL4, FTCD, FTCDNL1, FXYD5, GABBR2, GABRA5, GABRB3, GALNT14, GALNT17, GALNT9, GALNTL5, GALR3, GAP43, GARIN1A, GASK1B, GATA1, GATA3, GATB, GBA1, GBE1, GCNA, GCNT1, GCNT4, GCSAML, GDA, GFOD1, GFRA2, GGTLC1, GINS1, GJA3, GJB3, GJD4, GLB1L3, GLDC, GLIS1, GLP2R, GLRB, GLS, GLS2, GLT1D1, GLT8D2, GMPPB, GNB1L, GNB5, GNG13, GNMT, GNRH2, GOLT1A, GOLT1B, GPAT3, GPATCH2, GPR132, GPR135, GPR160, GPR26, GPR63, GPR68, GRAMD4, GREM1, GRHL1, GRIA3, GRIK3, GRIK4, GRIN2A, GRM1, GRM2, GSG1L2, GSTA1, GUCY1A2, HABP2, HABP4, HAL, HAO2, HECW1, HIC2, HIVEP2, HLF, HNRNPLL, HOMER1, HORMAD1, HRCT1, HRH1, HRH2, HRK, HS3ST2, HS3ST5, HS6ST2, HSF5, HSPA12A, HTR1E, HTR1F, HTR2A, HTR4, HTR7, HYAL4, HYKK, ICAM4, ICAM5, IFT122, IFT57, IFTAP, IGSF21, IGSF9B, IL12RB2, IL17REL, IL1RAPL2, IL26, IL2RA, IL34, IL36R, IL9R, INF2, INKA2, INSYN2B, IPCEF1, IQCF3, IQCH, IQSEC2, ISLR, ITGA11, ITGB1BP1, ITGB8, ITIH1, ITPK1, ITPKA, ITPR1, IYD, JAKMIP1, JCAD, JMJD7-PLA2G4B, JPH1, JPH3, JPH4, JSRP1, KALRN, KAZALD1, KCNA1, KCNAB2, KCNB1, KCNG3, KCNH1, KCNH3, KCNH4, KCNH7, KCNIP3, KCNIP4, KCNJ1, KCNJ4, KCNJ8, KCNJ9, KCNK1, KCNK10, KCNK12, KCNK4, KCNMA1, KCNMB4, KCNN1, KCNQ2, KCNQ5, KCNS1, KCNS2, KCNT1, KCNV1, KCTD1, KCTD16, KCTD17, KHDRBS2, KHDRBS3, KIAA0513, KIAA1549L, KIAA1671, KIF12, KIF17, KIF9, KLF10, KLF8, KLHL2, KLHL41, KLK7, KLRD1, KREMEN2, KRT7, KRT81, KSR2, LAMB1, LARGE1, LASP1NB, LCN15, LDB2, LGALS13, LGI4, LHFPL5, LIMD2, LIN28B, LINGO1, LIPH, LIPM, LMTK2, LNX1, LPO, LRCOL1, LRFN2, LRFN5, LRG1, LRGUK, LRP1B, LRRC53, LRRC56, LRRC75A, LRRC9, LRRK2, LTF, LURAP1, LYRM4, LZTFL1, LZTS1, LZTS3, M1AP, MAB21L1, MAB21L3, MACIR, MAEL, MAFK, MAL2, MAOB, MAP2K1, MAP6, MAPK11, MAPK13, MARCHF10, MARCHF4, MAST3, MBD3L1, MCHR2, MCTP1, ME1, MED27, MEF2D, MEI1, MEIS3, MEP1A, MFSD6, MGAT5B, MICAL2, MISP, MKX, MLIP, MLXIPL, MMD, MMP17, MMP20, MOGAT3, MORN1, MORN3, MOV10L1, MOXD1, MPP4, MREG, MRGPRX2, MRLN, MROH1, MROH2B, MRTFB, MTARC2, MTMR12, MUC15, MUC19, MUCL1, MYBPC1, MYO1D, MYO5C, MYOM2, MYOZ2, MYSM1, NAB1, NAB2, NAF1, NAGPA, NANOGNB, NCBP2L, NCEH1, NCR3LG1, NDFIP2, NDUFC2-KCTD14, NECAB1, NECTIN1, NELL1, NELL2, NETO1, NEURL1, NFRKB, NGEF, NIN, NIPAL2, NLK, NME5, NOCT, NOL4L, NOS2, NPAS2, NPC1L1, NPFFR2, NPHP4, NPIPA7, NPIPA8, NPIPB7, NPPA, NPTX1, NPTX2, NPY1R, NR3C1, NR4A3, NR5A1, NRG1, NRGN, NRK, NRN1, NT5DC1, NT5DC4, NTNG2, NTRK1, NUAK1, NUMBL, NWD2, OC90, OLFM1, OPCML, OPN3, OPRD1, OPRK1, OPTC, OR14I1, OR2AJ1, OR2D2, OR2L13, OR52K2, OR7D2, OR9Q1, OSM, OSTF1, OTOG, OTOGL, OTUB2, OTUD3, OTUD7A, OVOL2, OXTR, P2RX2, P2RX7, P2RY6, PACRG, PADI3, PAK1, PASK, PAX3, PCDH1, PCSK1, PCSK2, PDE10A, PDE1B, PDE4A, PDE4C, PDE6G, PDGFC, PDK3, PDP1, PDZD2, PDZD7, PDZRN4, PEPD, PER2, PEX5L, PFKFB3, PGA4, PGBD5, PGC, PHACTR1, PHF24, PHLDA2, PHLDB2, PHYHIP, PI15, PI4KA, PIK3CG, PIM3, PIP4K2C, PIP5K1C, PIR, PITPNM2, PKD1, PKDCC, PKIG, PLA2G12B, PLA2G4A, PLA2G4D, PLA2G4E, PLA2G7, PLAC8L1, PLAC9, PLCH2, PLEC, PLEKHA6, PLEKHG5, PLEKHH2, PLXDC1, PLXNA2, PLXND1, PNMA3, PNPLA1, POLN, POU2F2, POU6F2, PPARGC1B, PPEF1, PPFIA4, PPIP5K1, PPL, PPM1L, PPP1R14C, PPP1R7, PPP2R2C, PPP3CA, PPP4R4, PPP6R1, PRB1, PRB2, PRDM15, PRDM2, PRICKLE1, PRKAG2, PRKAR1B, PRKCB, PRKCG, PRKCQ, PRLR, PROSER3, PRR14L, PRR15, PRSS3, PRSS54, PTCHD1, PTGER3, PTGIR, PTGS2, PTH2R, PTK2B, PTPN3, PTPRB, PTPRD, PTPRH, PTPRK, PTPRQ, PTPRR, PUM3, PUS1, PUS7, PWWP3B, PXDN, PYY, R3HDM1, RAB11FIP3, RAB15, RAB26, RAB3D, RAB40C, RAD18, RAD51AP2, RAD54L, RAET1L, RAI2, RALYL, RAP1GAP, RAP1GAP2, RAPGEF4, RAPGEF5, RAPGEFL1, RAPSN, RARA, RASA2, RASAL1, RASGEF1A, RASGRP1, RASL10A, RBBP8NL, RBFOX3, RBPJL, RCVRN, REEP3, REP15, RFPL2, RFTN1, RFX6, RFX8, RGPD5, RGPD6, RGS14, RGS4, RGS6, RHCG, RHEBL1, RHOBTB2, RILPL2, RIMBP2, RIMKLA, RIN1, RIT2, RND1, RNF112, RNF150, RNF183, ROCK2, ROPN1L, RPRML, RRP12, RSPH3, RTKN2, RTN4R, RTN4RL1, RTN4RL2, RXFP1, RXFP2, RYR2, S100A12, S100A7, SACK1F, SARS2, SATB2, SBK1, SBSN, SCN3B, SCN4B, SCN8A, SCPEP1, SCT, SDK2, SDR16C5, SEC14L2, SEC14L4, SEC14L5, SEC24D, SEMA7A, SEPTIN12, SERF1A, SERPINA11, SERPINB13, SERPINC1, SERPINF1, SERPINI1, SERTAD4, SERTM2, SFTPA2, SGCZ, SGPP2, SGSM1, SH2D1B, SH2D4B, SH3BGRL2, SH3GL2, SH3RF2, SHANK1, SHANK2, SHANK3, SHC3, SIDT1, SIGLEC11, SIGLECL1, SIPA1L1, SIRPA, SIRPG, SKAP2, SLAMF1, SLC17A7, SLC22A1, SLC22A13, SLC22A14, SLC22A7, SLC22A9, SLC24A4, SLC25A2, SLC26A4, SLC26A8, SLC2A6, SLC30A2, SLC30A3, SLC35D4, SLC35F3, SLC36A1, SLC39A11, SLC39A14, SLC43A1, SLC44A2, SLC5A1, SLC60A1, SLC67A1, SLC6A17, SLC6A7, SLC7A14, SLC8A2, SLCO2A1, SLCO4C1, SLIT3, SLITRK1, SMAD1, SMAD3, SMCO2, SMIM12, SMIM36, SMIM43, SMLR1, SNAP25, SNAP29, SNCA, SNED1, SNTB2, SNX10, SNX31, SNX8, SOHLH1, SORCS1, SOX5, SPA17, SPACA1, SPAG6, SPANXN4, SPATA2L, SPATA31G1, SPDYC, SPEF2, SPEM1, SPIB, SPMAP2, SPOCD1, SPTBN2, SPTBN4, SPTSSB, SRPK1, SSBP3, SSBP4, SSTR2, SSUH2, SSX2IP, ST6GAL2, ST8SIA3, ST8SIA5, STAC3, STAMBPL1, STARD4, STAT4, STAT6, STEAP1, STEAP2, STIM1, STIMATE-MUSTN1, STING1, STK32C, STK40, STOML3, STRC, STUM, STX1A, STX2, STXBP5L, STYK1, SULT1A1, SULT1A2, SUSD2, SV2B, SVOP, SYN3, SYNGR4, SYNJ2, SYNPO, SYNPO2, SYT1, SYT12, SYT3, SYT5, SYT7, SYTL2, TAF4B, TAF7L, TAMALIN, TARBP1, TAS2R9, TBC1D1, TBC1D10C, TBC1D24, TBR1, TC2N, TCN1, TDO2, TDRD5, TDRD9, TECPR1, TENM3, TENM4, TERB2, TESC, TESPA1, TET3, TEX26, TEX29, TG, TGFBR3L, TGM3, THBS3, THEMIS, TIGAR, TINAG, TIPE1, TJP3, TMEM121B, TMEM132D, TMEM143, TMEM178A, TMEM179, TMEM184A, TMEM233, TMEM244, TMEM38A, TMEM39B, TMEM40, TMEM63C, TMEM67, TMEM82, TNFRSF11A, TNFRSF18, TNFRSF25, TNFSF13B, TNNT1, TOLLIP, TOM1L1, TOPAZ1, TP53TG3C, TPK1, TRAM2, TRIM14, TRIM17, TRIM36, TRIM54, TRPC5, TRPM2, TRPV2, TSGA13, TSHZ1, TSPAN19, TTC6, TUBA4A, TUBB8B, TUNAR, TWIST2, TXK, TYRO3, UBE2QL1, UBOX5, UCMA, ULBP2, UNC13A, UNC13B, UNC45B, UNC5A, UNC80, UPK1A, UPP2, USH2A, USP43, VEGFD, VIPR1, VIT, VPS13A, VPS37B, VPS41, VRK1, VSNL1, VSTM5, VWA3A, VXN, WASF1, WFIKKN1, WNT10A, WNT10B, WNT11, XKR7, XKR9, ZBBX, ZBP1, ZBTB46, ZCCHC2, ZDHHC11, ZDHHC14, ZDHHC22, ZDHHC23, ZFAT, ZFYVE28, ZNF19, ZNF208, ZNF365, ZNF385B, ZNF487, ZNF623, ZNF675, ZNF697, ZNF705A, ZNF804B, ZNF831, ZNF846, ZRANB3, ZSWIM2, ZYX

Column: mmc3.xlsx-Table_S3-Unnamed_33
Genes (1232): AANAT, AARD, ABCC9, ABCG5, ABCG8, ABRA, ACE, ACKR1, ACOT12, ACRV1, ACTA1, ACTN2, ACVR1C, ADAM19, ADAM7, ADAMTS3, ADAMTS8, ADAMTSL3, ADCY1, ADGRF1, ADGRG4, ADH1A, ADH4, ADH6, ADPRS, ADRA2A, ADTRP, AFF2, AFF3, AGBL5, AGRN, AGRP, AIM2, AK1, AK8, AKR1C3, ALDH3B2, ALOX15B, AMER3, AMIGO2, ANKRD27, ANKRD45, ANKRD6, ANO3, AP1G2, APCDD1L, APLF, APLN, APOB, APOBEC1, AQP7, ARF3, ARGFX, ARHGAP15, ARHGAP20, ARHGAP39, ARHGAP40, ARL2, ARL6IP6, ARMC12, ARMC3, ARMH4, ARPC4, ARPP21, ARRDC1, ASB10, ASCL5, ATP2A3, ATP2B4, ATP8B1, AXIN2, AZU1, B3GALT2, B3GALT6, B3GAT1, B3GNT2, B3GNT4, B4GALNT3, B4GALT2, BACE2, BAIAP2L1, BAIAP2L2, BATF3, BBLN, BBS12, BCAP29, BCAR3, BCLAF3, BCS1L, BDNF, BEAN1, BEND3, BEST4, BLOC1S6, BMP5, BPIFB1, BPIFB4, BRINP3, C11orf96, C16orf95, C19orf53, C19orf73, C1QL3, C1QTNF8, C1orf87, C1orf94, C20orf144, C2CD4C, C3orf22, C3orf80, C4orf46, C4orf51, C5AR1, C5orf34, C8orf34, C8orf48, C8orf82, C9orf50, CA10, CABCOCO1, CABYR, CACNA1G, CACNA1H, CACNA1I, CACNA2D1, CACNB3, CADM3, CADPS2, CALML6, CALN1, CAMK1, CAMKV, CAMSAP3, CAPN14, CARD10, CARD19, CARMIL2, CARMIL3, CASZ1, CATSPERG, CATSPERZ, CBLN2, CBLN3, CBS, CCDC112, CCDC146, CCDC157, CCDC158, CCDC167, CCDC171, CCDC179, CCDC183, CCDC24, CCDC3, CCDC74A, CCDC78, CCDC85A, CCKBR, CCL25, CCNA1, CCNYL1, CD151, CD1D, CD276, CD300E, CD47, CD5, CDC50B, CDH12, CDH13, CDH2, CDH6, CDHR3, CDK5R2, CDKL2, CDKN2D, CELA3A, CELF2, CELF3, CELF6, CELSR1, CENPN, CENPO, CENPW, CEP135, CEP170B, CERS1, CES5A, CFAP119, CFAP210, CFAP251, CFAP263, CFAP45, CFAP54, CFAP57, CFAP61, CFAP65, CFAP73, CFAP77, CFAP90, CFAP92, CFAP97D1, CFD, CFHR5, CHGB, CHN2, CHPT1, CHRFAM7A, CHST13, CHST4, CHST8, CIC, CIDEB, CIP2A, CIPC, CLC, CLCNKB, CLEC12B, CLMP, CLPSL2, CLRN1, CLVS2, CLXN, CNBD1, CNFN, CNGA4, CNIH2, CNIH3, CNKSR1, CNKSR2, CNPY2, CNTN4, CNTNAP3, COCH, COL15A1, COL17A1, COL9A3, COMMD8, COMTD1, CORO1A, CORO2A, CPNE7, CPVL, CREB3L1, CRIM1, CRIP2, CRIP3, CRMP1, CRYBB3, CRYGA, CRYGB, CRYGD, CSGALNACT1, CSMD2, CSRNP2, CTLA4, CTSW, CTXN1, CXADR, CXCL1, CYB561, CYP24A1, CYP27B1, CYP2E1, CYTH3, DALRD3, DBNDD1, DCAF12L1, DCAF12L2, DCC, DCTPP1, DCUN1D3, DCX, DDB2, DDIAS, DDN, DECR2, DENND6B, DGKH, DGKI, DIAPH3, DISP1, DLEC1, DLGAP2, DLGAP4, DLK2, DMD, DMTN, DNAAF4, DNAAF6, DNAH14, DNAH5, DNAH7, DNAJB5, DOC2A, DOC2B, DOK5, DPCD, DPF1, DPP10, DPYD, DPYSL3, DPYSL4, DPYSL5, DRAXIN, DRC1, DRC2, DRD5, DSC2, DSCC1, DSG1, DSG2, DSPP, DSTN, DTD2, DTL, DTX4, DUSP18, DUSP23, DUSP26, DUSP7, DUSP9, DYNC1I1, DYRK2, ECHDC3, EEF1A1, EEF1A2, EEF1AKMT3, EEF1B2, EEF1G, EEF2, EEIG2, EFCAB10, EFCAB3, EFNA5, EFNB3, EHBP1L1, EIF4E3, ELFN2, ELMOD1, ELOVL2, ENTPD7, ENTREP2, ENTREP3, EOLA1, EPHA5, EPHA7, ERICH3, ESPL1, ESPN, ESR1, ESRRG, ETNK2, EXOC1L, F11R, F12, F2RL3, FAAP20, FADS3, FAM171A2, FAM184B, FAM187B, FAM20A, FAM220A, FAM227A, FAM234B, FAM241A, FAM3B, FAM3D, FAM81A, FAM90A1, FAM90A26, FAP, FAXC, FBL, FBLIM1, FBN3, FBXL17, FBXL2, FBXL6, FBXW7, FCER1A, FCHO2, FCMR, FCRL6, FGD3, FGF11, FGF13, FGF16, FGF22, FGFBP2, FHIP1B, FHL3, FILIP1, FIMP1, FITM2, FKBP1B, FNDC1, FNDC4, FOLR1, FOXO6, FOXP1, FOXP2, FRK, FRMD4A, FRMD6, FSCN2, FSIP1, FSTL5, FTH1, FTL, FUT1, FUT3, FUT7, FXYD7, FZD1, FZD4, G6PC1, GABRA4, GABRA5, GABRB1, GABRG1, GAL, GALR3, GAP43, GATA1, GBE1, GCSAML, GDA, GDAP1L1, GDF5, GDF6, GET4, GFRA4, GFY, GJC1, GLT8D2, GNAT2, GNAZ, GNB4, GNMT, GNPTAB, GOLGA6L2, GOLGA8K, GOLGA8N, GOLGA8O, GOLGA8T, GP9, GPC1, GPR132, GPR139, GPR153, GPR156, GPR160, GPR161, GPR173, GPR176, GPR22, GPR26, GPR27, GPR37, GPR61, GPR63, GPR68, GPRIN1, GPRIN3, GRB14, GREM1, GRHL2, GRID2, GRIN2B, GRM2, GRM5, GRM7, GRP, GRPEL2, GSG1, GTF3A, GTF3C6, GTPBP3, GUCA1A, GUCY1A1, GUCY1A2, GUCY2D, GUK1, GYPB, HAO1, HAO2, HAS1, HAS2, HAUS2, HCN4, HDAC4, HEBP2, HECTD3, HECW1, HELB, HENMT1, HHIPL1, HJV, HMGCLL1, HOXD3, HRAS, HRCT1, HROB, HS1BP3, HS3ST2, HS3ST5, HSPBP1, HTR7, HYAL3, ICA1L, ICAM5, IDO1, IER3IP1, IFI6, IFT57, IFTAP, IGDCC4, IGSF21, IHH, IL12RB2, IL17REL, IL19, IL1RAPL2, IL27RA, IL36B, INHA, INHBA, INHBC, INKA1, INSYN2A, IQANK1, ISLR2, ITGA3, ITPK1, ITPRID1, IZUMO1, JADE1, JAG2, JAKMIP1, JAM2, JAML, JMJD7-PLA2G4B, JPH4, KATNAL1, KCNA1, KCNE4, KCNE5, KCNG1, KCNH3, KCNH4, KCNH7, KCNJ11, KCNJ8, KCNK10, KCNK4, KCNMB4, KCNN1, KCNQ5, KCNS1, KCNT2, KCNV1, KCNV2, KCTD16, KHDRBS2, KHDRBS3, KIAA0825, KIF17, KIF1C, KIF21B, KIFC2, KIFC3, KIRREL1, KIRREL2, KL, KLF16, KLF6, KLF7, KLF8, KLHDC8A, KLHL1, KLHL14, KLHL29, KLHL33, KLHL41, KLHL8, KRT31, KRT33B, KRTAP5-7, L3MBTL1, LACTB2, LARGE2, LCMT2, LCORL, LDAF1, LDLRAD2, LGALSL, LGI4, LHFPL5, LHX2, LIM2, LIMD2, LIMS2, LIPJ, LIPM, LIX1, LKAAEAR1, LMNTD2, LMO3, LMO4, LNX2, LOC107986837, LOC730098, LOXL2, LPL, LRATD2, LRFN2, LRFN3, LRFN4, LRGUK, LRP1B, LRRC20, LRRC52, LRRC55, LRRC56, LRRC57, LRRC73, LRRC8E, LRRIQ1, LRRIQ4, LRRN3, LSM10, LSM11, LTBP4, LURAP1, LY9, LYSMD4, MACIR, MAD2L2, MAGED4, MAN2B2, MAP2K6, MAP6, MAPK12, MAPK15, MARCHF1, MARCHF3, MARVELD1, MASP1, MATCAP2, MATK, MCHR2, MCUB, MDGA2, MEA1, MEAK7, MEOX1, MEP1A, METTL1, MEX3A, MEX3D, MICAL1, MINDY4B, MIXL1, MLIP, MLLT11, MMD, MMEL1, MMP16, MMP7, MORN3, MOS, MPPED1, MRFAP1L2, MS4A8, MTARC2, MTHFD2, MUC5B, MUC6, MYBPC2, MYL1, MYLIP, MYO10, MYO16, MYO1C, MYOM2, MYOZ2, MYOZ3, MYRIP, N4BP3, NAB2, NACA, NACA2, NANOGNB, NAT16, NAV3, NBEAL2, NCAPH2, NDRG1, NDUFA11, NECAB1, NEDD8, NELL1, NELL2, NEURL1B, NEUROD1, NEUROD6, NFE2L3, NGB, NGEF, NGRN, NHLRC1, NIPSNAP3A, NKAIN1, NKAIN2, NLN, NLRP10, NMT2, NOP16, NOTO, NPB, NPHS1, NPM3, NPPA, NPTX1, NPY1R, NR2C2AP, NR2F1, NR4A3, NRBP2, NRG1, NRGN, NRK, NRP1, NSG1, NSMF, NSUN7, NT5C3B, NT5DC4, NTAN1, NTNG2, NTSR1, NUDT14, NUMBL, NUTM2D, NWD2, NYAP1, OCM, ODC1, ODF1, OOEP, OPCML, OPRK1, OPRL1, OPTC, OR2AJ1, OR2W3, OR6A2, ORAI2, ORC6, OSBPL5, OSTN, OTOA, OTOGL, OTOS, OTUB2, OTUD6A, OVOL2, P2RX5, PABPC1, PABPC3, PACSIN3, PAK5, PALM, PALM3, PANK1, PATE1, PATE2, PAX8, PBOV1, PBX3, PBX4, PCDH11X, PCDH17, PCDHAC2, PCSK2, PDE4A, PDGFC, PDIA2, PDLIM7, PDZD2, PDZD7, PDZRN4, PEX5L, PFDN5, PGAP3, PHETA2, PHF24, PHLDA2, PHLDB2, PHOSPHO2, PHYHIP, PIERCE1, PIERCE2, PIGZ, PIK3CG, PIM2, PIM3, PINX1, PITPNM1, PITPNM3, PKIA, PLA2G4D, PLA2G7, PLAAT5, PLAGL1, PLEKHA6, PLEKHA7, PLEKHN1, PLG, PLP2, PLPP2, PLPPR2, PLPPR3, PLPPR4, PLPPR5, PLXDC2, PLXNA3, PLXNA4, PLXND1, PNCK, PNMA5, POLE4, POLQ, POLR2I, POLR3GL, POSTN, POU2AF2, POU2F2, POU5F1B, POU6F2, PPDPF, PPEF1, PPFIA4, PPM1E, PPM1L, PPM1M, PPP1R14C, PPP1R1A, PPP2R2C, PRDM8, PRH2, PRICKLE2, PRIM2, PROKR2, PROM1, PRR19, PRR29, PRR7, PRRT2, PRSS57, PRXL2B, PSD, PSEN2, PSMD9, PTCH2, PTCHD1, PTGR3, PTH2R, PTPN13, PTPN7, PTPRD, PTPRK, PTPRU, PTRHD1, PUS7, PXDN, QPCT, QSOX1, R3HDM1, RAB15, RAB36, RABGEF1, RAC3, RACK1, RAD51AP2, RAD54L, RAET1G, RAET1L, RAI14, RALA, RALYL, RAP1GAP2, RASAL1, RASGEF1C, RASGRP1, RASIP1, RASL11B, RASSF7, RBM20, RBM24, RBM34, RCBTB2, RCE1, RCOR2, RECQL4, REEP2, REM2, RESP18, RETREG1, RFPL3, RGS17, RGS21, RHAG, RHOC, RHOU, RHOV, RIIAD1, RIN1, RIT2, RNF112, RNF182, RNF19B, ROBO2, ROPN1, RPL39L, RPRM, RPRML, RPS6KA4, RRAD, RRAGD, RSPH9, RSPO1, RSPO3, RTL6, RTN2, RTN4RL1, RTN4RL2, RTP1, RUNX1T1, RWDD2A, RXFP1, RXFP2, RYR3, S100P, SAA1, SACK1F, SACK1H, SAMD5, SANBR, SATB2, SCN3B, SCN4B, SCN9A, SCUBE1, SDK2, SDR16C5, SELP, SEMA3A, SEMA4G, SEMA6D, SEPTIN11, SEPTIN3, SERF1B, SERPINA12, SERPINI1, SFRP5, SFTPA2, SGCZ, SGPP1, SGSM1, SH2D4B, SH3GLB2, SHANK2, SHB, SHISA9, SHISAL1, SLA, SLAMF8, SLC10A5, SLC15A1, SLC16A8, SLC17A6, SLC17A7, SLC1A6, SLC25A22, SLC26A1, SLC26A4, SLC26A7, SLC26A8, SLC27A3, SLC2A9, SLC34A1, SLC35C1, SLC35F2, SLC39A4, SLC44A2, SLC44A5, SLC5A2, SLC60A1, SLC66A3, SLC67A1, SLC7A4, SLC9C2, SLCO4C1, SLF1, SLIT3, SLITRK5, SLN, SMIM32, SMIM47, SMKR1, SNAI2, SNCA, SNN, SNRNP25, SNRPD2, SNX16, SNX32, SNX7, SOCS2, SOSTDC1, SOWAHB, SOX30, SOX5, SPACA1, SPACA9, SPAG17, SPAG6, SPATA17, SPATA18, SPATA2L, SPATA33, SPATA46, SPDYE1, SPDYE2, SPDYE2B, SPINK14, SPINK5, SPMIP1, SPMIP8, SPMIP9, SPOCK1, SPPL2C, SPRN, SRD5A3, SRPK1, SSBP3, SSMEM1, SSTR1, SSTR2, SSX2IP, ST20-MTHFS, ST6GALNAC6, ST8SIA2, ST8SIA4, STEAP1, STEAP1B, STK16, STMN1, STMN2, STUM, STX1A, STX3, SULF1, SUMO3, SURF2, SUSD5, SV2B, SVOPL, SYBU, SYN3, SYNPO, SYT13, SYT3, SYT4, SYT5, TAGLN2, TAL2, TAS2R7, TATDN2, TBC1D26, TBC1D28, TBCB, TBR1, TCN1, TCP11, TEC, TECTB, TEKT1, TEKT2, TENM3, TENM4, TESK2, TEX26, TFR2, TG, THEMIS, THG1L, THSD7B, TIAM2, TLCD3B, TLE3, TM6SF1, TMEM107, TMEM108, TMEM120B, TMEM121B, TMEM145, TMEM14B, TMEM150C, TMEM151B, TMEM163, TMEM171, TMEM183A, TMEM196, TMEM200A, TMEM205, TMEM43, TMEM52, TMEM54, TMEM63C, TMEM64, TMEM67, TMEM74, TNN, TNNI3, TNPO1, TOP6BL, TP53AIP1, TP53I3, TRAF5, TRAIP, TRAM2, TRAPPC1, TRAPPC3L, TRIB3, TRIM17, TRIM46, TRIM49D1, TRIM5, TRIM58, TRIM63, TRIM67, TRIM7, TRIOBP, TRIP13, TRPC5, TRPC5OS, TRPC7, TRPM4, TRPV2, TSKU, TSPAN2, TSTD1, TTC23L, TTC36, TTC6, TTC9, TTC9B, TTLL10, TTLL2, TTLL8, TUBA1B, TUBB8B, TUNAR, TXK, TXN, TXNDC17, TXNRD1, UACA, UCMA, UCN3, UFC1, UGP2, ULBP1, ULBP2, UNC5C, UPK1B, UPP2, UROC1, USH2A, USP43, USP6NL, VAT1, VAT1L, VSTM2B, VSX2, VTI1B, WDR54, WDR87, WDR90, WDR93, WNT10B, WNT4, WNT5B, WNT8B, WNT9A, WSB2, WWC1, XKR4, XKR9, YBX1, YPEL1, ZBTB46, ZC2HC1A, ZC3HAV1L, ZDHHC12, ZDHHC2, ZDHHC22, ZDHHC8, ZMYND10, ZNF185, ZNF337, ZNF385B, ZNF449, ZNF584, ZNF605, ZNF664, ZNF697, ZNF729, ZNF764, ZNF804B, ZNF827, ZNF845, ZNF878, ZNF99, ZP2, ZPR1, ZSWIM2, ZWILCH
